Paper: PMC10354418
Gene lists read by software from the paper's tables and supplementary files (Rummagene). Names were converted to human gene symbols, whatever the organism studied; row order is not kept.

Column: CAC2-43-729.pdf-3-IGF2BP2
Genes (5): ALKBH5 METTL14 METTL3 YTHDC1 YTHDF3
